Paper: PMC12594921
Gene lists read by software from the paper's tables and supplementary files (Rummagene). Names were converted to human gene symbols, whatever the organism studied; row order is not kept.

Column: 41420_2025_2802_MOESM10_ESM.xlsx-Sheet1-Up_Genes
Genes (36): DPPA4 RNASE1 C2 C1QB ITM2B PLD3 APOC1 CTSB CD163 CD14 MMP9 GRN A2M ADAMDEC1 DAB2 MS4A6A APOE FUCA1 PSMA7 ASAH1 LGMN SLC40A1 FCGRT LIPA PSAP C1QA FOLR2 CTSC CTSD C1QC MS4A4A GPNMB CREG1 PLA2G2D SELENOP CTSL

Column: 41420_2025_2802_MOESM10_ESM.xlsx-Sheet1-Down_Genes
Genes (34): JUNB DUSP1 LGALS3 CD52 S100A4 CCL20 DUSP2 LTB SAT1 HOPX CCL3 GBP5 JUN CSF2 ALOX5AP TNFAIP3 ID2 CD2 TNF SRGN RBPJ GZMA BTG1 CD69 LAPTM5 NFKBIZ RGS2 CITED2 PAGE5 NFKBIA CCL4 HSPA1A CXCR6 IFNG
